Source: Rummagene, which extracts columns of genes from supplementary tables. Genes are given as human symbols even where the study used another organism, and not in the table's order.

Genes (45): FGFR3, GNA11, GNAQ, KRAS, ABL1, DDR2, ESR1, PDGFRA, FGFR2, ETV4, JAK3, AR, MET, NTRK2, ROS1, EGFR, IDH2, MAP2K1, MTOR, NRAS, RET, ERBB4, JAK2, HRAS, MAP2K2, NTRK3, AXL, ETV5, PIK3CA, IDH1, NTRK1, ETV1, BRAF, FGFR1, ERG, CTNNB1, AKT1, JAK1, ERBB3, PPARG, ALK, KIT, CDK4, RAF1, SMO
Column: CAM4-13-e7162-s002.xlsx-Sheet1-Unnamed_1

Genes (34): KRAS, NRAS, HRAS, ERBB4, DDR2, ERBB3, KIT, JAK1, AR, RET, PIK3CA, ALK, CTNNB1, MET, RAF1, ERBB2, PDGFRA, AKT1, EGFR, FGFR3, FGFR2, GNAQ, ROS1, SMO, GNA11, JAK2, BRAF, MAP2K2, MAP2K1, MTOR, ESR1, CDK4, IDH1, IDH2
Column: CAM4-13-e7162-s003.xlsx-DNA_mutations-Unnamed_1

Genes (21): ETV5, FGFR3, ABL1, ETV1, AXL, PPARG, NTRK1, FGFR2, BRAF, MET, PDGFRA, NTRK3, ERBB2, RET, ROS1, NTRK2, ETV4, RAF1, ALK, FGFR1, ERG
Column: CAM4-13-e7162-s003.xlsx-RNA_Fusions-Unnamed_1

Paper: PMC10993699
